Paper: PMC6522544
Source: Rummagene, which extracts columns of genes from supplementary tables. Genes are given as human symbols even where the study used another organism, and not in the table's order.

Column: 41467_2019_9937_MOESM8_ESM.xlsx-MuTect-Unnamed_1
Caption: GSE112023 (MBD-seq), and GSE112021 (ChIP-seq). MuTect and VarDict analyses are included in Supplementary Data **5**  Supplementary Data 5
Genes (64): CLTCL1, HLA-B, PTCH1, USP6, ZNF853, PEX11A, LPAR6, PPP1R26, NFE2L2, TP53, FGFR3, PTEN, SMARCA2, ATM, CNN2, MCFD2, ICOS, EPHA2, ZNF667, HLA-A, EP300, FBXW7, PIK3CA, FAS, FLG, SPACA9, GGA3, CHEK2, NSD1, PARVA, MUC16, GFOD2, METTL6, NOTCH1, TMEM135, FAT1, EPHB4, PIK3R1, SCN9A, RB1, HRAS, MET, CREBBP, CASP8, KMT2C, TRAF3, PCBD2, B2M, CYCS, SCN3A, PSIP1, HLA-C, ZNF750, NPY5R, AJUBA, CUL3, CTCF, PDE4DIP, KMT2D, BAGE3, NUDT1, SCMH1, C11orf65, ZNF471

Column: 41467_2019_9937_MOESM8_ESM.xlsx-VarDict-Unnamed_1
Caption: GSE112023 (MBD-seq), and GSE112021 (ChIP-seq). MuTect and VarDict analyses are included in Supplementary Data **5**  Supplementary Data 5
Genes (56): KMT2C, MAML2, PRXL2A, ATM, FANCA, FLG, KRT5, NFE2L2, CHEK2, HRAS, TP53, CTCF, RB1, NECAB1, PPP2R1A, PSIP1, FBXW7, NSD1, NOTCH2, ZFP36L2, PDE4DIP, ICOS, CLTCL1, PIK3R1, EPHA2, FANCD2, B2M, IFNGR1, ZNF750, RAC1, NPY5R, KMT2D, PTEN, TGFBR2, CUL3, DBR1, FGFR3, HLA-A, SFXN4, ADCY4, FAT1, AJUBA, C11orf65, SCN9A, PIK3CA, ZNF384, NOTCH1, CASP8, LPAR6, PEX11A, USP6, CREBBP, CDH3, TRAF3, PTCH1, MET

Column: 41467_2019_9937_MOESM6_ESM.xlsx-HALLMARK_MYC_TARGETS_V1-Unnamed_0
Caption: enrichment of these MYC-related motifs (Supplementary Data 2). It is noteworthy that DNA methyltransferase **3**  Supplementary Data 3
Genes (20): KARS1, U2AF1, PGK1, TXNL4A, CANX, TRA2B, EXOSC7, RACK1, VDAC1, PHB2, STARD7, CDK2, DUT, NOP56, PRDX4, FAM120A, RPS10, SF3B3, BUB3, SMARCC1

Column: 41467_2019_9937_MOESM10_ESM.xlsx-Figure_6f-Unnamed_2
Caption: this article is available as a Supplementary Information file. The source data underlying Fig. **6d–g**  Source Data
Genes (5): GCK, CDK4, ACTB, NPM1, CDK2

Column: 41467_2019_9937_MOESM7_ESM.xlsx-DANG_BOUND_BY_MYC-Unnamed_0
Caption: ssGSEA using hallmark (Fig. 6a, Supplementary Data 3) and curated gene sets (Supplementary Data **4**)  Supplementary Data 4
Genes (20): SGPL1, IFNGR1, H2AC18, POLH, CXXC1, VGF, SFMBT1, CRADD, ARF1, ZNF234, EPHX1, OLA1, AZIN1, NFKBIL1, UBL3, PEX6, POLR3G, ZNF134, SLC25A28, ZNF304

Column: 41467_2019_9937_MOESM7_ESM.xlsx-ALFANO_MYC_TARGETS-Unnamed_0
Caption: ssGSEA using hallmark (Fig. 6a, Supplementary Data 3) and curated gene sets (Supplementary Data **4**)  Supplementary Data 4
Genes (19): PDLIM4, PGAM2, NOP56, CELSR3, IRF1, STOM, SMTN, ABCC5, TGFB2, CSRP1, TACC2, ATP8B1, HERPUD1, PLAU, MVP, CCL2, MAP1B, RBP1, SOX9

Column: 41467_2019_9937_MOESM7_ESM.xlsx-KIM_MYC_AMPLIFICATION_TARGETS_D-Unnamed_0
Caption: ssGSEA using hallmark (Fig. 6a, Supplementary Data 3) and curated gene sets (Supplementary Data **4**)  Supplementary Data 4
Genes (20): ZNF347, ZNF468, ZNF93, ZNF292, GAS2L3, ZNF415, ZNF880, NUCB2, CCDC171, IL17RD, KITLG, PIF1, ZNF83, DCLK1, COA6, ZNF43, CDH1, OPTN, ELOVL7, ILDR2

Column: 41467_2019_9937_MOESM5_ESM.xlsx-V_MAX_01-Unnamed_0
Caption: sets to show genes leading to the enrichment of these MYC-related motifs (Supplementary Data **2**)  Supplementary Data 2
Genes (20): VGF, ETV1, BAX, RBM15B, VPS16, DZIP1, GTF2H1, NOP58, SSR1, CACUL1, DVL2, KANSL1L, AGO2, DNMT3A, SMAD2, NDUFS1, TGFB2, ADSS2, DYM, FGF14

Column: 41467_2019_9937_MOESM5_ESM.xlsx-CACGTG_V_MYC_Q2-Unnamed_0
Caption: sets to show genes leading to the enrichment of these MYC-related motifs (Supplementary Data **2**)  Supplementary Data 2
Genes (20): USP34, DOP1A, RUSC1, POLR3A, DNMT3A, FGF14, POLH, HYAL2, ADSS2, FAF1, ZNF771, VGF, SLC6A15, KANSL1L, LMLN, RAB31, E2F8, VARS2, BAX, JOSD1

Column: 41467_2019_9937_MOESM5_ESM.xlsx-V_MYCMAX_03-Unnamed_0
Caption: sets to show genes leading to the enrichment of these MYC-related motifs (Supplementary Data **2**)  Supplementary Data 2
Genes (20): DYM, SSR1, NOP58, GABARAP, TGFB2, BAX, RBM15B, SNX16, AP1S2, NR1D1, KDM6A, CELSR3, KANSL1L, CACUL1, DNMT3A, TMEM132E, HOXB4, GPR176, ADSS2, VPS16
